Paper: PMC5516853 (part 5 of 9)
Gene lists read by software from the paper's tables and supplementary files (Rummagene). Names were converted to human gene symbols, whatever the organism studied; row order is not kept.

Column: npjsba20161-s3.xls-Sheet1-Unnamed_36
Caption: The feature-selected genes that switch activity between groups at each transition are listed in **Supplementary Table S2**  Click here for additional data file
Genes (1589): AANAT ABAT ABCA1 ABCC2 ABCC6 ABCC8 ABCG2 ABCG5 ABHD16A ABLIM1 ABLIM3 ABO ABTB1 ACAP1 ACHE ACKR1 ACKR3 ACOX2 ACRBP ACSL5 ACSM3 ADA2 ADAM11 ADAM19 ADAM22 ADAM28 ADAM7 ADAMTS15 ADAMTS6 ADAMTS9 ADAMTSL1 ADAMTSL2 ADAMTSL3 ADGRF4 ADGRF5 ADGRG1 ADGRG5 ADH1C ADH4 ADH6 ADIRF ADRB1 ADSS1 AFAP1L2 AFMID AGBL1 AGFG2 AGR2 AHDC1 AHNAK AHNAK2 AIF1 AKAP3 AKR1C1 AKT2 ALAS2 ALDH3A1 ALDH3B2 ALDH6A1 ALDOB ALOX15 ALPK2 AMBP ANG ANGPTL4 ANK1 ANK3 ANKRD2 ANKRD60 ANKRD9 ANKS4B ANLN ANPEP ANXA10 ANXA13 AP1M2 AP3B2 APBB1IP APOA1 APOA5 APOC2 APOE APOH APOM AQP3 AQP5 AQP7 ARFGEF2 ARHGAP18 ARHGAP22 ARHGAP27 ARHGAP30 ARHGAP4 ARHGDIB ARHGEF12 ARHGEF16 ARHGEF39 ARHGEF5 ARID5B ARL14 ARL4C ARRB1 ARRB2 ARRDC1 ARVCF ARX ASB12 ASCL1 ASPM ASS1 ATAD2 ATF5 ATP1A2 ATP1A4 ATP2A3 ATP8A2 ATP8B3 AURKB AXIN2 BAALC BACH1 BAIAP2L2 BAIAP3 BBOF1 BBOX1 BBS1 BCL11A BCL2A1 BCL2L1 BCL2L10 BCL2L15 BDKRB2 BEAN1 BEND4 BEND5 BIN1 BMP1 BMP2 BNC2 BOC BOK BPIFB1 BPIFB4 BRF1 BSN BST1 BST2 BTK BUB1 BUB1B BUD23 C10orf53 C10orf90 C10orf95 C11orf86 C14orf180 C16orf89 C19orf73 C1QA C1R C1S C1orf116 C1orf94 C20orf141 C21orf58 C3 C3orf52 C4BPA C4BPB C5 C5orf46 C9orf152 CA9 CABP1 CABYR CACHD1 CACNA1B CACNA1D CACNA1G CACNA1H CACNB1 CACNB2 CACNG1 CACNG4 CADM3 CADM4 CALCR CALHM2 CALHM3 CALHM6 CAMK1G CAMK2B CAMK2D CAMKK1 CAMTA1 CANX CAPG CAPN13 CASQ2 CASS4 CAVIN2 CBARP CBY2 CCBE1 CCDC106 CCDC13 CCDC138 CCDC157 CCDC159 CCDC169 CCDC24 CCDC3 CCDC80 CCDC85A CCL16 CCL20 CCL22 CCL26 CCN1 CCNB1 CCNE2 CD276 CD300A CD300LF CD5 CD59 CD7 CD72 CD74 CD84 CD9 CDC20 CDCA3 CDH1 CDH11 CDH12 CDH17 CDH2 CDH7 CDHR5 CDK14 CDK9 CDKL2 CDKN1C CDKN3 CDX2 CDX4 CEACAM1 CEACAM5 CEACAM6 CEACAM7 CEBPD CELF3 CEMP1 CENPE CENPM CEP41 CFAP157 CFAP251 CFAP43 CFAP96 CFB CFD CFH CFI CGN CHAD CHN2 CHP2 CHRDL2 CHRM3 CHRNA3 CHRNB2 CHRNE CHST11 CIB2 CILP2 CIMAP1B CITED2 CLCA1 CLCN5 CLCNKB CLDN2 CLDN5 CLDN7 CLEC4E CLIC3 CLIP3 CLMB CLMP CLPB CLRN3 CMTM1 CMTM3 CNIH3 CNKSR3 CNN1 CNTN1 CNTN2 CNTNAP1 CNTNAP2 CNTROB COA1 COG1 COL15A1 COL1A1 COL22A1 COL25A1 COL4A1 COL4A2 COL5A1 COL5A3 COL6A3 COL9A1 CORO2B COXFA4L3 CP CPB1 CPB2 CPLX2 CPT1A CPT1C CPVL CPXM2 CRACDL CRB1 CREB5 CRISPLD2 CRLF2 CRX CRYAB CRYBA2 CRYBB1 CRYBB2 CRYM CSF1 CSPG5 CST1 CST2 CST4 CTAG2 CTHRC1 CTLA4 CTSS CTTN CTTNBP2 CUL9 CXCL12 CXCL16 CXCL2 CXCL3 CXCL5 CXCR4 CYGB CYP1B1 CYP27C1 CYP2S1 CYP3A5 CYP3A7 CYP4F11 CYP4F2 CYP4F3 CYRIA CYTIP DAAM1 DAB1 DACT1 DAZL DBF4B DCAF1 DCANP1 DCDC1 DCDC2 DDA1 DDC DDX4 DDX49 DEFB1 DEFB121 DENND6B DEPDC1 DEPDC1B DEPP1 DEPTOR DGKI DGKQ DHDH DHRS2 DHRS3 DHRS7C DHX30 DHX8 DIP2A DISP2 DKK2 DKK3 DKKL1 DLC1 DLEC1 DLG4 DLGAP2 DLGAP5 DLL1 DMPK DNAH1 DNAH10 DNAH11 DNAH2 DNAH6 DNAI2 DNAI3 DNAJA4 DNAJB5 DNAJC15 DNAJC22 DNASE1 DNPH1 DOCK10 DOCK2 DOCK4 DPEP2 DPP4 DPPA5 DPT DRC5 DRD4 DSCC1 DSE DST DUSP10 DUSP6 DUX1 DYNLT5 E2F1 EBF1 EBF2 EDNRB EEF1AKMT2 EEIG1 EFCAB6 EFEMP1 EGFR EGR2 EGR4 EHF EIF2AK3 EIF4E ELANE ELF3 ELK1 EML2 EML3 EMP1 EMP2 EMX1 ENC1 ENHO ENO3 ENPP1 EPB41 EPB41L2 EPB41L4B EPB42 EPCAM EPHA4 EPHA8 EPHB1 EPHB2 EPN3 EPPK1 EPS8L3 ERBB3 EREG ESAM ESCO2 EVA1C EVI5L EXD3 EXOC3L4 EYA1 EZHIP F13A1 F2RL2 F2RL3 F3 F5 FA2H FAAP100 FABP4 FAM107A FAM117B FAM131A FAM163A FAM170A FAM43A FAM53A FANCB FAT3 FBN1 FBP2 FBXL12 FBXL18 FBXL22 FBXO32 FBXO40 FBXO41 FCAR FCER2 FCGBP FCHSD1 FCRL4 FFAR1 FGA FGB FGF1 FGF18 FGFR2 FGFR4 FGG FGL1 FHIP2B FILIP1 FKBP1B FKBP5 FKBP8 FLRT2 FMN2 FMO5 FN1 FNBP1 FNDC4 FNDC5 FOS FOSB FOXA2 FOXE1 FOXK1 FOXM1 FOXN1 FOXP2 FOXRED2 FRMD1 FRMD5 FRMD6 FRMD8 FST FSTL1 FUT6 FXYD2 FYB1 FYN GABRA5 GAL GALNT18 GALNT4 GARIN3 GARIN5B GAS2 GASK1B GATAD2A GC GCAT GFI1B GFRA1 GFRA2 GFRA3 GFRA4 GGN GGT5 GGT7 GINS2 GJB1 GK GLDC GLP1R GLS GLTPD2 GLYAT GLYCTK GMDS GNAS GNAT1 GNG4 GNLY GOLT1A GORASP1 GPAM GPC4 GPC6 GPD1 GPHA2 GPR135 GPR143 GPR15 GPR173 GPR52 GPR87 GPRC5B GPRIN1 GPX2 GRAP GRB10 GRIA1 GRIA3 GRIK3 GRIN1 GRIN2C GRIN3A GRIP1 GRM5 GRTP1 GSN GSTA1 GSTM4 GSTT2 GTF2A1 GTPBP1 GULP1 GXYLT2 GYG2 H1-7 H2AX H2BC13 H3C11 HABP2 HACL2 HAL HAP1 HAS1 HAS2 HBEGF HCRTR1 HCRTR2 HDAC5 HELLS HEMK1 HES1 HES2 HEY2 HEYL HGF HHIP HHIPL2 HIC2 HIF3A HIGD1B HIPK2 HIVEP3 HJURP HLA-DMB HLA-DPA1 HLA-DQB1 HMCN2 HMGA2 HMMR HMOX1 HOPX HOXA3 HOXA5 HOXB13 HOXC12 HOXD10 HOXD11 HOXD13 HPD HPSE2 HRH3 HROB HS3ST3B1 HSD17B14 HSD17B2 HSF2BP HTR3C HTRA3 HTRA4 HYDIN ICAM2 ICOSLG ID2 ID4 IDUA IFI27 IFI30 IFIT1 IFITM1 IFITM2 IFITM3 IGF1 IGFBP1 IGFBP5 IGFBP6 IGFBP7 IGFL1 IGFL2 IGL IGLON5 IGSF9B IKZF1 IKZF3 IL11 IL1RN IL32 IL36B IL6R INHBA INHBB INKA2 INPP4B INPP5D INSC INSL3 INSM1 IQGAP2 IQSEC3 ISG20 ISLR ITGA11 ITGA2 ITGA2B ITGB4 ITGB6 ITGB8 ITIH6 IZUMO2 JADE2 JAK3 JARID2 JUN KALRN KANK1 KANK4 KAZALD1 KCNC2 KCNC3 KCNE2 KCNE3 KCNE4 KCNG1 KCNIP3 KCNIP4 KCNJ10 KCNJ15 KCNJ16 KCNJ2 KCNJ5 KCNJ6 KCNK7 KCNMA1 KCNN3 KCNN4 KCNS2 KCTD11 KDF1 KDM6B KEL KHDC3L KHDRBS3 KIAA1217 KIAA1549L KIF11 KIF1A KIF1C KIF20A KIF23 KIF27 KIF5C KIF6 KIFC1 KIR2DS2 KIT KITLG KLF9 KLHL31 KLK10 KLK13 KLK4 KLKB1 KNG1 KRT15 KRT4 KRT6A KRTAP11-1 KRTAP3-1 KRTAP4-12 L1CAM LAMA3 LAMA4 LAMC2 LCE3D LCN2 LCNL1 LCP2 LDLRAD4 LEF1 LEFTY2 LGALS13 LGALS2 LGI1 LGI2 LGR4 LGR5 LHPP LHX4 LILRA2 LILRA3 LILRB1 LILRB3 LIMK1 LIN37 LMCD1 LMF1 LMO7 LONRF1 LOX LOXL2 LPAR5 LPCAT2 LRP1 LRRC4 LRRC69 LRRC8C LRRN3 LSAMP LSP1 LSR LTA LTB LTBP2 LTBP4 LTC4S LTF LUM LY6E LYZ MAF MAFB MAGI1 MAMDC2 MAN1A2 MAN2C1 MAOA MAP2 MAP3K10 MAP4K1 MAPK11 MAPK12 MAPK8IP3 MARCO MARVELD3 MBOAT2 MCF2L MCM2 MCM5 MDM2 ME3 MED26 MEIOC MELTF MEX3B MFAP4 MGAM MGAT3 MIA2 MIB2 MICAL2 MITF MKI67 MLXIP MMAB MME MMP1 MMP10 MMP11 MMP15 MMP19 MMP2 MMP7 MMP9 MN1 MOB3B MOG MPRIP MRC2 MROH2A MS4A7 MSI1 MSMB MSS51 MT1F MT1G MT1H MT1HL1 MT1X MTG2 MTHFR MTMR8 MTNR1B MTSS1 MTUS1 MTUS2 MUC1 MUC12 MUC13 MUC5AC MUC5B MUCL3 MUSK MVK MXD3 MYBL2 MYC MYCN MYH11 MYH14 MYL7 MYL9 MYLIP MYLK MYLK2 MYO10 MYO16 MYO1A MYO7B MYOCD MYOZ3 MYRFL NAB1 NACC1 NAGLU NASP NAV2 NCAPH NCDN NCF2 NCF4 NCOR2 NCR1 NCR3 NDNF NDST1 NDUFS1 NEB NEK2 NEK6 NELL1 NEUROG2 NEUROG3 NFATC1 NFIX NGF NHLH1 NHS NIBAN1 NKAIN3 NKAIN4 NKD1 NKG7 NKX2-1 NKX6-1 NLGN2 NLRP3 NME8 NMU NODAL NOG NOS1 NOS1AP NOX4 NOX5 NPAS3 NPFF NPFFR1 NPHS1 NPTX1 NPY1R NR0B1 NR1H4 NR3C2 NR4A1 NR4A2 NR5A1 NR5A2 NR6A1 NRCAM NREP NRG1 NRG2 NRL NRROS NRXN1 NRXN2 NRXN3 NSMF NTN5 NTS NTSR2 NUDT7 NUP62CL NUSAP1 NYX OBP2A OBSL1 ODAPH OGDHL OLFML2A OLFML3 OPCML OR1C1 OR51E1 OR51E2 OR7C2 ORM1 OSBP2 OSBPL7 OSR1 OTUD1 OTUD7A OXCT2 OXR1 P2RY2 P3H2 P3H3 P4HA3 PABPC1L PACSIN1 PACSIN3 PAGE5 PAK5 PARD3B PAX3 PBX4 PCARE PCDH1 PCDH10 PCDH12 PCDH7 PCDHA10 PCDHA3 PCDHAC2 PCDHB13 PCDHGA10 PCDHGA11 PCDHGA3 PCDHGC5 PCP4 PDE11A PDE4A PDGFB PDGFC PDGFD PDGFRL PDILT PDK4 PDLIM4 PDLIM5 PDLIM7 PDPN PEAK1 PEAR1 PEG10 PERM1 PGLYRP1 PGM2L1 PHACTR1 PHIP PHLDB3 PI3 PID1 PIGG PIK3AP1 PIK3CD PKD1L2 PKDCC PKDREJ PKHD1 PKHD1L1 PKIA PLA2G5 PLAAT4 PLAC8 PLAT PLCXD2 PLD1 PLD4 PLEK2 PLEKHO1 PLG PLIN5 PLPBP PLPP4 PLSCR2 PLXDC2 PLXNA4 PLXNC1 PMEPA1 PNMA8B PODN PODXL POFUT2 POSTN POU2AF3 POU3F3 PPARA PPARGC1B PPBP PPFIBP2 PPL PPM1J PPM1L PPM1N PPP1R12B PPP1R13L PPP1R14A PPP1R14C PPP1R1A PPP1R36 PPP1R3D PRAC2 PRB4 PRDM1 PRDM8 PRELP PREX1 PREX2 PRKCG PRM2 PRPF31 PRR30 PRRT1 PRRX2 PRSS27 PSG1 PSG3 PSMB8 PSMB9 PSMD4 PTGDR2 PTGER2 PTGER3 PTGS1 PTGS2 PTN PTPN5 PTPRK PTPRN2 PWWP2B R3HDML RAB26 RAB37 RABEP2 RAC3 RAD54L2 RALGAPA1 RALGPS1 RAPGEFL1 RARRES1 RARRES2 RASGRF2 RASGRP1 RASGRP3 RASL10B RASL11B RASSF1 RASSF4 RAVER2 RAX RBBP6 RBFOX3 RBP4 RCBTB1 RCCD1 RCN3 RDH10 RDH12 RDM1 RECQL4 REDIC1 RENBP RET REXO1 RFTN1 RGCC RGL4 RGR RGS12 RGS3 RGS4 RGS6 RGS9BP RHBDD1 RHBDL1 RHBDL2 RHBG RHCG RHD RHEBL1 RHOB RHOBTB2 RHOD RHOU RIBC1 RIBC2 RIMBP2 RIMKLB RIMS1 RIOK3 RIPOR3 RMI2 RNASE3 RNASE4 RNASE6 RNF112 RNF43 RNF8 ROBO3 ROCK1 ROR2 RORB RPL13 RS1 RTBDN RTF2 RTN4RL2 RUNX2 S100A2 S100A7 S100A8 S100B S100P S100Z S1PR2 S1PR5 SACK1D SALL4 SAMM50 SARDH SBF1 SCAMP5 SCARA5 SCG2 SCG5 SCGB1C1 SCGB2A1 SCGB3A1 SCGB3A2 SCIMP SCN4B SCNN1A SCRN2 SCTR SCUBE3 SDC3 SDK2 SEC14L2 SEC31B SELENBP1 SELENOP SEMA3C SEMA4G SEMA6C SEMA7A SEMG1 SERPINA3 SERPINA6 SERPINB5 SERPINB7 SERPINE1 SERPINE2 SERTAD4 SEZ6 SFMBT2 SFTPC SFXN5 SGCA SGPP2 SGSH SH2D1A SH2D2A SH3BGRL2 SHB SHBG SHISAL1 SHISAL2A SHROOM3 SIDT1 SIGLEC5 SIGLEC7 SIGLEC9 SIPA1L3 SIRPB1 SIRPG SIX6 SLA SLAMF8 SLAMF9 SLC11A1 SLC12A2 SLC12A3 SLC16A2 SLC16A7 SLC16A8 SLC17A3 SLC19A1 SLC1A6 SLC22A8 SLC23A1 SLC25A35 SLC27A2 SLC28A2 SLC2A12 SLC2A3 SLC30A2 SLC30A3 SLC38A3 SLC45A1 SLC46A1 SLC4A3 SLC4A4 SLC51B SLC52A3 SLC5A11 SLC5A12 SLC5A9 SLC6A15 SLC6A2 SLC6A6 SLC7A2 SLC9A3 SLN SLPI SMAD3 SMARCD3 SMG6 SMIM24 SMPD3 SMPDL3B SMPX SNAI2 SNAP25 SNORC SNX1 SNX20 SNX22 SORBS2 SOX15 SOX2 SOX8 SP5 SP7 SPATA13 SPATA31E1 SPATA31G1 SPC24 SPDEF SPEG SPIDR SPOCK1 SPOCK3 SPPL2B SPPL2C SPRED2 SPRR1A SPSB4 SPTBN4 SPX SRC SRL SRRT SSMEM1 ST14 ST18 ST3GAL6 ST6GAL1 ST6GALNAC1 ST6GALNAC4 ST8SIA3 ST8SIA4 STAB2 STAG3 STARD10 STARD13 STC1 STC2 STK32B STOML1 STX11 STX1B SUGCT SULF2 SULT1A1 SULT1C2 SUSD4 SVEP1 SYCE1 SYDE1 SYK SYNE1 SYNE2 SYNE3 SYNGAP1 SYNJ2 SYNPO2 SYT1 SYT3 TAB1 TACSTD2 TAF6L TAGLN TAL1 TANC2 TAPBPL TAS2R3 TBC1D16 TBX1 TBX5 TBX6 TBXAS1 TCAP TCF15 TCN1 TCOF1 TCP11L2 TEC TECTB TENM1 TENM2 TENT5A TEX101 TEX28 TEX29 TEX44 TFAP2C TFF1 TFF3 TGFB1I1 THAP11 THBS1 THRAP3 THTPA TIMP2 TIMP3 TINAG TJP2 TJP3 TK1 TKTL1 TLCD3B TLE6 TLL2 TM4SF20 TM4SF4 TM4SF5 TMC5 TMEM100 TMEM108 TMEM121B TMEM213 TMEM225 TMEM229B TMEM25 TMEM259 TMEM37 TMEM72 TMPRSS2 TMSB15A TMT1A TNC TNFAIP2 TNFAIP6 TNFRSF11B TNFRSF25 TNFSF8 TNK2 TNNT1 TNRC18 TNS4 TOM1L2 TOP3B TP53AIP1 TP73 TPM1 TPM2 TPPP3 TPSAB1 TPSB2 TRADD TRAFD1 TRAK1 TRDMT1 TREH TREM1 TREX2 TRIM11 TRIM2 TRIM3 TRIM31 TRIM50 TRIM51 TRIM7 TRIM72 TRIM9 TRIML2 TRIOBP TRIQK TRPC7 TRPM6 TRPV4 TRPV5 TSPAN2 TSPAN7 TSPAN8 TSPY1 TSR3 TSSK6 TTC16 TTC39A TTC9B TTLL9 TWF1 U2AF2 UBASH3B UBR3 UBTF UCP2 UGT2B4 ULBP2 ULBP3 UNC13A UNC13D UPB1 UPK1B UQCC5 USP51 VASH1 VASN VAV3 VEGFA VEPH1 VIL1 VIP VIPR2 VNN2 VPS35 VSIG10L VSIR VSX1 VTCN1 VTN VWA1 VWA3A VWA5B2 WDR38 WFIKKN2 WIF1 WNT10B WNT11 WNT4 WNT5A WNT5B WNT6 WNT7A WSCD1 XKR6 XYLB XYLT1 ZAN ZBED2 ZBTB17 ZBTB46 ZBTB7B ZCWPW1 ZDHHC18 ZNF185 ZNF214 ZNF316 ZNF471 ZNF491 ZNF503 ZNF518B ZNF653 ZNF688 ZNF697 ZNF76 ZNF827 ZNF835 ZNF853 ZSCAN18 ZSWIM8 ZZEF1

Column: npjsba20161-s3.xls-Sheet1-Unnamed_38
Caption: The feature-selected genes that switch activity between groups at each transition are listed in **Supplementary Table S2**  Click here for additional data file
Genes (1207): AANAT ABAT ABCA1 ABCC6 ABCG2 ABCG5 ABHD16A ABLIM1 ABLIM3 ABO ABTB1 ACHE ACKR1 ACKR3 ACOX2 ACRBP ACSM3 ADAM11 ADAM19 ADAM22 ADAM7 ADAMTS15 ADAMTS6 ADAMTS9 ADAMTSL2 ADAMTSL3 ADGRF4 ADH1C ADH4 ADH6 ADRB1 ADSS1 AFAP1L2 AGFG2 AGR2 AHNAK AIF1 AKR1C1 AKT2 ALAS2 ALDH3A1 ALDH6A1 ALDOB ALOX15 ALPK2 AMBP ANG ANK1 ANK3 ANKRD2 ANKRD60 ANKRD9 ANKS4B ANPEP ANXA10 ANXA13 AP1M2 AP3B2 APOA1 APOC2 APOE APOH APOM AQP3 AQP5 AQP7 ARHGAP18 ARHGAP22 ARHGAP27 ARHGAP4 ARHGDIB ARHGEF12 ARHGEF16 ARHGEF5 ARID5B ARL14 ARL4C ARRB1 ARRB2 ARRDC1 ARVCF ARX ASB12 ASS1 ATF5 ATP1A2 ATP1A4 ATP2A3 ATP8B3 AURKB AXIN2 BAALC BACH1 BAIAP2L2 BAIAP3 BBOF1 BBOX1 BBS1 BCL11A BCL2A1 BCL2L15 BDKRB2 BEAN1 BEND4 BEND5 BIN1 BMP1 BMP2 BNC2 BOC BOK BRF1 BSN BST1 BST2 BUD23 C10orf90 C10orf95 C11orf86 C14orf180 C1R C1S C1orf116 C20orf141 C21orf58 C3 C3orf52 C4BPB C5 C5orf46 C9orf152 CA9 CABP1 CABYR CACHD1 CACNA1D CACNA1H CACNB1 CACNB2 CACNG1 CACNG4 CADM3 CADM4 CALHM3 CALHM6 CAMK2B CAMK2D CAMTA1 CAPG CASQ2 CASS4 CAVIN2 CBARP CBY2 CCBE1 CCDC13 CCDC157 CCDC159 CCDC169 CCDC3 CCDC80 CCL16 CCL20 CCL22 CCL26 CCN1 CCNE2 CD276 CD300A CD300LF CD5 CD59 CD74 CDH1 CDH11 CDH12 CDH17 CDH2 CDH7 CDHR5 CDK14 CDK9 CDKL2 CDKN1C CDX2 CEACAM1 CEACAM5 CEACAM6 CEACAM7 CEBPD CELF3 CEMP1 CEP41 CFAP157 CFAP251 CFAP43 CFAP96 CFB CFH CFI CGN CHAD CHN2 CHRDL2 CHRM3 CHRNA3 CHRNB2 CHRNE CHST11 CIB2 CILP2 CIMAP1B CLCA1 CLCN5 CLDN2 CLDN5 CLDN7 CLIC3 CLIP3 CLMB CLMP CLPB CMTM3 CNIH3 CNKSR3 CNN1 CNTN1 CNTN2 CNTROB COG1 COL15A1 COL1A1 COL22A1 COL25A1 COL4A1 COL4A2 COL5A1 COL5A3 COL6A3 COL9A1 CORO2B COXFA4L3 CP CPB1 CPLX2 CPT1A CPT1C CPVL CRB1 CRLF2 CRX CRYAB CRYBA2 CRYM CSF1 CSPG5 CTAG2 CTHRC1 CTLA4 CTSS CTTN CUL9 CXCL12 CXCL16 CXCL3 CXCL5 CXCR4 CYGB CYP1B1 CYP27C1 CYP2S1 CYP3A5 CYP3A7 CYP4F11 CYP4F2 CYP4F3 CYRIA CYTIP DAAM1 DAB1 DACT1 DAZL DBF4B DCAF1 DCANP1 DCDC1 DCDC2 DDA1 DDC DDX4 DDX49 DEFB1 DEFB121 DEPTOR DGKI DGKQ DHRS2 DHRS3 DHX8 DKK2 DKK3 DKKL1 DLC1 DLEC1 DLGAP2 DNAH1 DNAH10 DNAH11 DNAH2 DNAH6 DNAI2 DNAI3 DNAJA4 DNAJB5 DNAJC15 DNAJC22 DNPH1 DOCK10 DOCK2 DOCK4 DPEP2 DPP4 DPPA5 DPT DRD4 DSCC1 DSE DST DUSP10 DUSP6 DYNLT5 E2F1 EBF1 EBF2 EEIG1 EFCAB6 EFEMP1 EGFR EGR2 EHF ELANE ELF3 EML2 EML3 EMP2 EMX1 ENC1 ENHO ENO3 ENPP1 EPB41L2 EPB41L4B EPB42 EPCAM EPHA4 EPHA8 EPHB1 EPHB2 EPN3 EPS8L3 ERBB3 EREG EVA1C EVI5L EXOC3L4 EYA1 EZHIP F13A1 F2RL2 F3 F5 FA2H FABP4 FAM107A FAM117B FAM131A FAM163A FAM170A FAM43A FAM53A FAT3 FBP2 FBXL12 FBXL18 FBXL22 FBXO32 FBXO40 FBXO41 FCER2 FCRL4 FFAR1 FGA FGF1 FGF18 FGFR2 FGFR4 FGG FGL1 FILIP1 FKBP1B FKBP5 FLRT2 FMN2 FMO5 FN1 FNBP1 FNDC5 FOS FOSB FOXA2 FOXE1 FOXK1 FOXN1 FOXP2 FOXRED2 FRMD1 FRMD5 FRMD6 FSTL1 FUT6 FYB1 GABRA5 GAL GALNT18 GALNT4 GARIN5B GAS2 GASK1B GATAD2A GCAT GFRA2 GFRA3 GGT5 GJB1 GK GLDC GLS GLTPD2 GLYCTK GMDS GNAT1 GNG4 GNLY GOLT1A GORASP1 GPAM GPC4 GPC6 GPHA2 GPR135 GPR143 GPR15 GPR173 GPR52 GPR87 GPRIN1 GPX2 GRB10 GRIA1 GRIA3 GRIN2C GRIP1 GRM5 GRTP1 GSN GSTA1 GSTM4 GSTT2 GTPBP1 GULP1 GXYLT2 GYG2 H2BC13 H3C11 HABP2 HACL2 HAL HAS1 HAS2 HBEGF HCRTR1 HCRTR2 HDAC5 HEMK1 HES1 HES2 HEYL HGF HHIP HHIPL2 HIF3A HIGD1B HIPK2 HIVEP3 HLA-DMB HLA-DQB1 HMCN2 HMGA2 HMOX1 HOXA5 HOXB13 HOXC12 HOXD10 HOXD11 HOXD13 HPD HPSE2 HRH3 HROB HS3ST3B1 HSD17B14 HSD17B2 HSF2BP HTR3C HTRA3 HTRA4 HYDIN ICAM2 ICOSLG ID2 ID4 IDUA IFI27 IFI30 IFITM1 IFITM2 IFITM3 IGF1 IGFBP5 IGFBP6 IGFBP7 IGFL1 IGFL2 IGL IGSF9B IKZF1 IKZF3 IL11 IL1RN IL32 IL6R INHBA INHBB INKA2 INPP4B INSC INSL3 INSM1 IQGAP2 ISG20 ITGA11 ITGA2 ITGA2B ITGB6 ITGB8 IZUMO2 JADE2 JAK3 JARID2 JUN KALRN KANK1 KANK4 KAZALD1 KCNC2 KCNC3 KCNE3 KCNE4 KCNG1 KCNIP3 KCNIP4 KCNJ10 KCNJ15 KCNJ5 KCNJ6 KCNK7 KCNMA1 KCNN3 KCNN4 KCNS2 KCTD11 KDF1 KDM6B KEL KHDC3L KHDRBS3 KIAA1217 KIAA1549L KIF1C KIF27 KIF5C KIF6 KIR2DS2 KIT KITLG KLK10 KLK13 KLKB1 KNG1 KRT15 KRT4 KRT6A KRTAP11-1 KRTAP3-1 KRTAP4-12 L1CAM LAMA4 LAMC2 LCE3D LCN2 LCNL1 LDLRAD4 LEFTY2 LGALS13 LGALS2 LGI1 LGI2 LGR4 LGR5 LHPP LILRA2 LILRA3 LILRB1 LILRB3 LIMK1 LMCD1 LMO7 LONRF1 LOX LOXL2 LPAR5 LPCAT2 LRP1 LRRC4 LRRC8C LRRN3 LSR LTA LTB LTBP2 LTBP4 LTC4S LTF LUM LY6E MAF MAFB MAGI1 MAMDC2 MAN2C1 MAOA MAP2 MAP3K10 MAP4K1 MAPK11 MAPK12 MAPK8IP3 MARCO MARVELD3 MBOAT2 MCF2L MCM5 MDM2 ME3 MED26 MEX3B MFAP4 MGAM MGAT3 MIA2 MIB2 MICAL2 MITF MLXIP MMAB MMP10 MMP15 MMP2 MMP7 MN1 MOB3B MOG MPRIP MRC2 MROH2A MSI1 MSMB MSS51 MT1F MT1G MT1H MT1HL1 MT1X MTG2 MTSS1 MTUS1 MTUS2 MUC1 MUC12 MUC13 MUC5AC MUC5B MUCL3 MUSK MVK MYC MYCN MYH11 MYH14 MYL7 MYLIP MYLK MYO10 MYO16 MYO1A MYO7B MYRFL NAB1 NACC1 NAGLU NASP NAV2 NCF2 NCF4 NCOR2 NCR1 NCR3 NDNF NDST1 NDUFS1 NEB NEK6 NEUROG2 NEUROG3 NFIX NGF NHLH1 NHS NIBAN1 NKAIN4 NKD1 NKX6-1 NLGN2 NME8 NODAL NOG NOS1 NOX4 NPFF NPFFR1 NPHS1 NPTX1 NPY1R NR0B1 NR1H4 NR3C2 NR4A1 NR4A2 NR5A1 NR5A2 NRCAM NREP NRG1 NRL NRXN1 NRXN2 NRXN3 NTN5 NTS NTSR2 NUP62CL OBP2A ODAPH OLFML2A OLFML3 OPCML OR1C1 OR51E1 OR51E2 OR7C2 ORM1 OSBP2 OSR1 OTUD1 OXCT2 OXR1 P2RY2 P3H2 P3H3 P4HA3 PABPC1L PAGE5 PAK5 PARD3B PAX3 PBX4 PCARE PCDH10 PCDH7 PCDHA10 PCDHA3 PCDHAC2 PCDHB13 PCDHGA11 PCDHGA3 PCDHGC5 PDE11A PDGFB PDGFC PDGFD PDGFRL PDK4 PDLIM5 PDLIM7 PDPN PEAR1 PGLYRP1 PGM2L1 PHACTR1 PHLDB3 PI3 PID1 PIK3CD PKD1L2 PKDCC PKHD1 PKHD1L1 PKIA PLAAT4 PLAC8 PLAT PLCXD2 PLD4 PLEK2 PLEKHO1 PLG PLIN5 PLPBP PLPP4 PLXDC2 PLXNA4 PLXNC1 PNMA8B PODN PODXL POSTN POU2AF3 PPARA PPARGC1B PPFIBP2 PPL PPM1J PPP1R12B PPP1R13L PPP1R14A PPP1R1A PRAC2 PRB4 PRDM1 PRELP PREX1 PREX2 PRKCG PRR30 PRRT1 PSG1 PSG3 PSMB8 PSMB9 PSMD4 PTGER2 PTGER3 PTGS1 PTGS2 PTPRK PWWP2B R3HDML RAB26 RAB37 RABEP2 RAC3 RAD54L2 RALGAPA1 RALGPS1 RAPGEFL1 RARRES1 RASGRF2 RASGRP1 RASL10B RASL11B RASSF1 RASSF4 RAVER2 RAX RBBP6 RBFOX3 RBP4 RCBTB1 RCCD1 RCN3 RDH10 REDIC1 RENBP RFTN1 RGCC RGL4 RGR RGS12 RGS4 RGS6 RGS9BP RHBDL1 RHD RHOB RHOBTB2 RHOD RHOU RIBC2 RIMBP2 RIMKLB RIMS1 RIOK3 RNASE4 RNASE6 RNF112 RNF43 ROCK1 ROR2 RS1 RTN4RL2 RUNX2 S100A2 S100A8 S100B S100P S100Z S1PR5 SALL4 SAMM50 SBF1 SCAMP5 SCARA5 SCG2 SCG5 SCGB1C1 SCGB2A1 SCGB3A2 SCIMP SCN4B SCNN1A SCRN2 SCTR SEC14L2 SELENBP1 SEMA3C SEMA4G SEMG1 SERPINA3 SERPINA6 SERPINE1 SERPINE2 SERTAD4 SFTPC SFXN5 SGCA SGPP2 SGSH SH2D1A SH2D2A SH3BGRL2 SHB SHBG SHISAL2A SHROOM3 SIGLEC7 SIPA1L3 SIRPB1 SIRPG SIX6 SLA SLAMF8 SLAMF9 SLC11A1 SLC12A2 SLC16A2 SLC16A7 SLC17A3 SLC19A1 SLC22A8 SLC23A1 SLC25A35 SLC27A2 SLC2A12 SLC2A3 SLC30A2 SLC46A1 SLC4A3 SLC4A4 SLC51B SLC52A3 SLC5A11 SLC5A12 SLC5A9 SLC6A15 SLC6A2 SLC6A6 SLC7A2 SLC9A3 SLN SLPI SMAD3 SMARCD3 SMG6 SMIM24 SMPD3 SMPX SNAI2 SNAP25 SNORC SNX1 SNX20 SORBS2 SOX15 SOX2 SP7 SPATA13 SPATA31E1 SPATA31G1 SPDEF SPEG SPIDR SPOCK1 SPOCK3 SPPL2B SPRED2 SPSB4 SPTBN4 SPX SRC SRL ST18 ST3GAL6 ST6GAL1 ST6GALNAC1 ST8SIA3 ST8SIA4 STARD10 STARD13 STC1 STC2 STK32B STOML1 STX11 STX1B SULF2 SULT1A1 SULT1C2 SUSD4 SVEP1 SYCE1 SYNE1 SYNE2 SYNJ2 SYNPO2 SYT1 TAB1 TACSTD2 TAF6L TAGLN TAL1 TAPBPL TBC1D16 TBX1 TBX5 TBX6 TBXAS1 TCAP TCF15 TCOF1 TECTB TENM1 TENM2 TENT5A TEX101 TEX28 TEX29 TEX44 TGFB1I1 THBS1 THRAP3 THTPA TIMP2 TIMP3 TINAG TJP2 TJP3 TLCD3B TLL2 TM4SF20 TM4SF4 TM4SF5 TMC5 TMEM100 TMEM108 TMEM121B TMEM225 TMEM229B TMEM259 TMEM37 TMEM72 TMPRSS2 TMSB15A TMT1A TNC TNFAIP2 TNFAIP6 TNFRSF11B TNFRSF25 TNFSF8 TNK2 TNNT1 TNRC18 TNS4 TOM1L2 TP53AIP1 TPM1 TPM2 TPSAB1 TPSB2 TRADD TRAFD1 TRAK1 TRDMT1 TREH TREM1 TREX2 TRIM11 TRIM2 TRIM3 TRIM31 TRIM50 TRIM51 TRIM72 TRIM9 TRIML2 TRIQK TRPC7 TRPV4 TRPV5 TSPAN2 TSPAN7 TSPAN8 TSPY1 TSR3 TSSK6 TTC39A TTLL9 TWF1 U2AF2 UBTF UCP2 UGT2B4 ULBP2 ULBP3 UNC13A UPB1 UPK1B VASH1 VASN VAV3 VEGFA VEPH1 VIL1 VIP VIPR2 VNN2 VSIR VSX1 VWA3A VWA5B2 WDR38 WFIKKN2 WIF1 WNT10B WNT11 WNT4 WNT5A WNT5B WNT6 WNT7A WSCD1 XYLT1 ZAN ZBED2 ZBTB7B ZNF185 ZNF214 ZNF316 ZNF471 ZNF503 ZNF653 ZNF688 ZNF697 ZNF76 ZNF853 ZSCAN18 ZZEF1

Column: npjsba20161-s3.xls-Sheet1-Unnamed_40
Caption: The feature-selected genes that switch activity between groups at each transition are listed in **Supplementary Table S2**  Click here for additional data file
Genes (950): AANAT ABAT ABCA1 ABCC2 ABCC8 ABCG2 ABCG5 ABHD16A ABLIM3 ACAP1 ACHE ACKR1 ACRBP ADA2 ADAM28 ADAMTS15 ADAMTS9 ADAMTSL1 ADAMTSL2 ADAMTSL3 ADGRF4 ADGRF5 ADGRG1 ADGRG5 ADIRF ADRB1 ADSS1 AFAP1L2 AFMID AGBL1 AGFG2 AHDC1 AHNAK2 AIF1 AKAP3 ALDH3B2 ALDOB ALPK2 AMBP ANGPTL4 ANK1 ANKRD2 ANKRD60 ANKS4B ANPEP AP3B2 APBB1IP APOA5 APOC2 APOE APOH ARFGEF2 ARHGAP27 ARHGAP30 ARHGDIB ARHGEF12 ARHGEF16 ARHGEF5 ARID5B ARL4C ARRDC1 ASB12 ASCL1 ASPM ASS1 ATAD2 ATF5 ATP1A2 ATP1A4 ATP2A3 ATP8A2 BAALC BACH1 BBOF1 BBOX1 BBS1 BCL11A BCL2A1 BCL2L1 BCL2L10 BMP1 BNC2 BOC BOK BPIFB1 BPIFB4 BRF1 BSN BST2 BTK C10orf90 C10orf95 C11orf86 C14orf180 C16orf89 C1QA C1orf116 C1orf94 C3 C3orf52 C4BPA C4BPB C5orf46 C9orf152 CABP1 CABYR CACHD1 CACNA1B CACNA1G CACNB1 CACNB2 CACNG4 CADM3 CALCR CALHM2 CALHM3 CALHM6 CAMK1G CAMK2B CAMKK1 CANX CAPG CAPN13 CASQ2 CASS4 CBARP CBY2 CCBE1 CCDC106 CCDC138 CCDC157 CCDC159 CCDC24 CCDC85A CCL16 CCL20 CCL22 CCN1 CCNE2 CD276 CD5 CD7 CD72 CDH12 CDH17 CDH7 CDK14 CDKL2 CDKN1C CDX4 CEACAM1 CEACAM7 CEBPD CELF3 CEMP1 CEP41 CFAP157 CFAP251 CFAP96 CFB CFD CFH CFI CHN2 CHP2 CHRDL2 CHRM3 CHRNB2 CHRNE CHST11 CIB2 CILP2 CITED2 CLCA1 CLCNKB CLDN5 CLEC4E CLIC3 CLIP3 CLPB CLRN3 CMTM1 CNIH3 CNKSR3 CNN1 CNTN2 CNTNAP1 CNTNAP2 COA1 COL1A1 COL5A3 COL9A1 COXFA4L3 CPB1 CPB2 CPLX2 CPT1C CPXM2 CRACDL CREB5 CRISPLD2 CRLF2 CRYAB CRYBA2 CRYBB1 CRYBB2 CSF1 CST1 CST2 CST4 CTHRC1 CTLA4 CTSS CTTN CTTNBP2 CUL9 CYGB CYP27C1 CYP3A5 CYRIA DAAM1 DAZL DCAF1 DCANP1 DDX49 DEFB121 DENND6B DEPTOR DGKI DGKQ DHDH DHRS3 DHRS7C DIP2A DISP2 DKKL1 DLC1 DLEC1 DLG4 DLGAP2 DMPK DNAH1 DNAH11 DNAH2 DNAH6 DNAI2 DNAI3 DNAJA4 DNAJB5 DNAJC15 DNASE1 DOCK10 DPEP2 DPP4 DPPA5 DPT DRC5 DRD4 DSCC1 DUSP6 DUX1 DYNLT5 E2F1 EBF1 EBF2 EEF1AKMT2 EFCAB6 EFEMP1 EHF EIF2AK3 EIF4E ELANE EML3 EMX1 ENC1 ENHO ENO3 EPHA4 EPHA8 EPHB2 ESAM ESCO2 EVI5L EXD3 EXOC3L4 EYA1 EZHIP F13A1 F2RL3 F3 F5 FAM117B FAM131A FAM163A FAM170A FAM43A FANCB FBN1 FBP2 FBXL12 FBXL18 FBXL22 FBXO32 FBXO40 FBXO41 FCAR FCGBP FCHSD1 FCRL4 FGA FGF18 FGFR2 FGFR4 FGL1 FHIP2B FKBP5 FLRT2 FMO5 FNBP1 FNDC4 FNDC5 FOS FOSB FOXA2 FOXK1 FOXN1 FOXRED2 FRMD1 FRMD5 FRMD8 FST FSTL1 FUT6 FXYD2 FYB1 FYN GABRA5 GARIN3 GARIN5B GAS2 GATAD2A GC GFRA1 GFRA2 GFRA3 GGN GGT5 GINS2 GLP1R GLYAT GNAS GNAT1 GNLY GPC4 GPD1 GPHA2 GPR135 GPR143 GPR15 GPR173 GPRC5B GPRIN1 GRAP GRIA1 GRIA3 GRIN1 GRIN2C GRIN3A GRIP1 GRM5 GSN GULP1 GXYLT2 GYG2 H1-7 H3C11 HABP2 HACL2 HAL HAP1 HAS1 HAS2 HCRTR1 HCRTR2 HELLS HEMK1 HES1 HES2 HEY2 HEYL HHIP HIF3A HIGD1B HLA-DPA1 HLA-DQB1 HMCN2 HMGA2 HMOX1 HOPX HOXA3 HOXB13 HOXC12 HOXD10 HOXD11 HOXD13 HPD HPSE2 HRH3 HROB HS3ST3B1 HTR3C HTRA3 HTRA4 HYDIN ICAM2 ICOSLG ID2 ID4 IDUA IGF1 IGFBP1 IGFL2 IGL IGLON5 IKZF3 IL36B IL6R INHBA INHBB INKA2 INPP4B INPP5D INSM1 IQSEC3 ISLR ITGA2B ITGB4 IZUMO2 JADE2 JAK3 JUN KALRN KANK1 KCNC2 KCNC3 KCNE2 KCNE3 KCNE4 KCNIP3 KCNJ16 KCNJ2 KCNJ6 KCNK7 KCNMA1 KCNN3 KCNN4 KCNS2 KCTD11 KDF1 KDM6B KEL KIAA1217 KIAA1549L KIF1A KIF1C KIF5C KIF6 KIFC1 KIR2DS2 KIT KLF9 KLHL31 KLK10 KLK13 KNG1 KRT15 KRT6A KRTAP11-1 KRTAP3-1 KRTAP4-12 L1CAM LCN2 LCP2 LEF1 LEFTY2 LGALS13 LGALS2 LGI1 LGR4 LGR5 LILRA2 LILRA3 LILRB1 LILRB3 LIN37 LMF1 LOX LPAR5 LRP1 LRRC69 LRRN3 LSR LTF LYZ MAF MAFB MAGI1 MAOA MAP3K10 MAP4K1 MAPK8IP3 MCM2 MCM5 MDM2 ME3 MED26 MEIOC MIA2 MIB2 MICAL2 MKI67 MLXIP MMAB MME MMP1 MMP15 MMP19 MMP7 MMP9 MOG MPRIP MRC2 MS4A7 MSMB MT1F MT1G MT1H MT1HL1 MT1X MTG2 MTHFR MTMR8 MTNR1B MTUS2 MUC13 MUC5AC MUC5B MUSK MYC MYH11 MYH14 MYL9 MYLIP MYLK MYLK2 MYO16 MYO7B MYOCD MYRFL NAB1 NAV2 NCDN NCF2 NCOR2 NCR1 NCR3 NEK6 NELL1 NEUROG3 NFIX NHLH1 NHS NIBAN1 NKAIN4 NKD1 NKX6-1 NLGN2 NLRP3 NMU NODAL NOG NOS1AP NPAS3 NPFFR1 NR1H4 NR4A1 NR5A1 NR6A1 NREP NRG2 NRL NRROS NRXN2 NSMF NTS NTSR2 NUDT7 NUP62CL OBP2A OGDHL OPCML OR1C1 OR51E1 OR51E2 OR7C2 ORM1 OSBP2 OSBPL7 OTUD1 OXCT2 OXR1 P2RY2 P3H2 P3H3 P4HA3 PACSIN1 PAGE5 PARD3B PAX3 PCARE PCDH1 PCDH10 PCDHA10 PCDHA3 PCDHAC2 PCDHGA10 PCDHGA11 PCDHGC5 PDGFB PDGFD PDILT PDK4 PDLIM4 PDLIM7 PDPN PEAK1 PEAR1 PEG10 PGLYRP1 PGM2L1 PHACTR1 PHIP PI3 PID1 PIK3AP1 PKDCC PKHD1 PKHD1L1 PKIA PLA2G5 PLAC8 PLAT PLD1 PLEK2 PLG PLSCR2 PLXDC2 PLXNA4 PLXNC1 PMEPA1 PODN POFUT2 POSTN POU2AF3 PPARA PPBP PPM1J PPM1L PPP1R12B PPP1R13L PPP1R14A PPP1R14C PRAC2 PRB4 PRDM1 PRDM8 PRELP PREX1 PREX2 PRKCG PRRT1 PRRX2 PSMD4 PTGDR2 PTGER3 PTGS1 PTPN5 PTPRN2 PWWP2B R3HDML RABEP2 RAD54L2 RALGPS1 RAPGEFL1 RARRES2 RASGRP1 RASGRP3 RASL10B RASSF4 RBBP6 RCBTB1 RDH10 RDH12 REDIC1 RENBP RET REXO1 RFTN1 RGCC RGL4 RGR RGS12 RGS3 RGS4 RGS6 RHBDL1 RHBDL2 RHBG RHCG RHD RHEBL1 RHOB RHOD RHOU RIBC1 RIMS1 RMI2 RNF112 RNF8 ROBO3 ROCK1 RORB RPL13 RS1 RTBDN RTF2 RUNX2 S100A2 S100A7 S100A8 S100B S100Z S1PR2 S1PR5 SALL4 SAMM50 SARDH SBF1 SCAMP5 SCGB1C1 SCGB2A1 SCGB3A1 SCN4B SCRN2 SCTR SDK2 SEC14L2 SEC31B SELENOP SEMA3C SEMA6C SEMA7A SEMG1 SERPINA3 SERPINB5 SERPINB7 SERTAD4 SEZ6 SFMBT2 SFTPC SGCA SH2D1A SH2D2A SH3BGRL2 SHB SHBG SHISAL1 SHISAL2A SIDT1 SIGLEC7 SIGLEC9 SIRPG SIX6 SLA SLAMF8 SLC11A1 SLC12A3 SLC16A7 SLC16A8 SLC17A3 SLC19A1 SLC1A6 SLC22A8 SLC28A2 SLC2A12 SLC2A3 SLC38A3 SLC45A1 SLC4A3 SLC52A3 SLC5A9 SLC6A15 SLC6A6 SLPI SMAD3 SMARCD3 SMG6 SMPD3 SMPX SNORC SNX1 SNX20 SORBS2 SOX15 SOX8 SP7 SPATA13 SPATA31E1 SPEG SPIDR SPSB4 SPTBN4 SPX SRC SRL SSMEM1 ST6GAL1 ST6GALNAC4 ST8SIA3 ST8SIA4 STAB2 STC2 STK32B STX11 SUGCT SULT1C2 SUSD4 SVEP1 SYCE1 SYDE1 SYK SYNE3 SYNGAP1 SYNJ2 SYNPO2 SYT1 SYT3 TAB1 TAF6L TAL1 TANC2 TAPBPL TAS2R3 TBC1D16 TBX1 TBX5 TBXAS1 TCF15 TCN1 TCP11L2 TECTB TENT5A TEX101 TEX28 TEX29 TEX44 TFAP2C TFF1 TFF3 TGFB1I1 THAP11 THBS1 THTPA TJP2 TKTL1 TLCD3B TMEM108 TMEM213 TMEM229B TMEM25 TMEM259 TMPRSS2 TMSB15A TNFRSF11B TNFRSF25 TNRC18 TNS4 TOP3B TP73 TPM1 TPM2 TPPP3 TPSB2 TRAFD1 TRAK1 TRDMT1 TREH TREX2 TRIM3 TRIM31 TRIM50 TRIM7 TRPC7 TRPM6 TRPV5 TSPAN2 TSR3 TSSK6 TTC16 TTC39A TTLL9 UBASH3B UBR3 UNC13A UNC13D UQCC5 USP51 VASH1 VEPH1 VIL1 VSIG10L VSX1 VTN VWA3A VWA5B2 WFIKKN2 WNT10B WNT11 WNT4 WNT5B WNT6 XKR6 XYLB ZBTB17 ZBTB46 ZBTB7B ZCWPW1 ZDHHC18 ZNF185 ZNF214 ZNF471 ZNF503 ZNF688 ZNF697 ZNF76 ZNF827 ZNF835 ZSCAN18 ZSWIM8 ZZEF1
